Paper: PMC9181451
Source: Rummagene, which extracts columns of genes from supplementary tables. Genes are given as human symbols even where the study used another organism, and not in the table's order.

Column: ijms-23-06206.nxml--Neosubstrates_1
Caption: CC-647, CC-3060, iberdomide, mezigdomide, CC-885, eragidomide, and ZXH-1-161 to ubiquitinate the MG-recruited/bound protein neosubstrates (**Table 1**)  Relationship of MGs with their recruited protein substrates using CRL4CRBN *IKZF1IKZF3ZNF692ZNF276SALL4RNF166ZBTB16FAM83Fp63ZFP91ZNF653ZNF827WIZ1CK1αRAB28GZF1ZBTB39ZNF98DTWD1GSPT1PLK1HBS1LGSPT2
Genes (20): ZNF98 ZNF276 SACK1F ZNF653 ZBTB39 GSPT2 RAB28 ZNF827 IKZF3 IKZF1 GSPT1 GZF1 DTWD1 SALL4 ZNF692 PLK1 HBS1L ZFP91 RNF166 ZBTB16
